Paper: PMC10197531
Source: Rummagene, which extracts columns of genes from supplementary tables. Genes are given as human symbols even where the study used another organism, and not in the table's order.

Column: media-1.xlsx-ANISEED_ID_etc_Query-BLAST1
Caption: et al. 2014; Sakamoto et al. 2022; Sharma et al. 2019; Zeng et al. 2019b(**Supplemental Table 1**)
Genes (1152): F9 MUC6 NMT1 NOP56 MAPK11 AHR R3HCC1 SPECC1 FEM1A RFC2 IP6K1 SMC1B LRIG2 AHSA1 LNX2 UBE2O VGLL4 QTGAL ASIC2 TMCO1 ABRA DDX39B PACS1 SCN10A MBTPS1 SOX14 C10orf53 CELSR2 ABCB1 CRB1 ALPK1 GNAL RXFP3 BET1 ATP6V0B SLBP CHML NT5C3A SLC24A2 PRKAR1B FURIN B3GALT4 KANK1 HGFAC NIP7 PTPRK GLRX CDH11 DYNLT1 IVNS1ABP LEMD3 CHID1 CHST10 CFAP276 GPC3 FOXG1 DYNC1LI1 ALDH1A1 SLC3A1 RPS19 CELSR1 EPN1 ISLR PDCD10 IFI44 NHERF4 SUCO COL15A1 ATCAY NHP2 RNASEH1 RAB7A POLR2E KDM5A CHMP2B SSUH2 COPA DPY19L1 SELE DKK3 FHDC1 KLK5 UAP1L1 DGKI ACVR2A HECW1 CYP4F12 GNB1 GCNT1 HAPSTR1 UPF3A COL4A1 SLC36A1 ATP6AP1 NAA38 IDH1 KDM1A DHTKD1 COQ10A VMA12 UAP1 ALG5 PFKFB1 ARPP19 ADA PLPP1 SLC6A5 SLC35G2 EIF3I DSCAM CBLL1 AP4M1 TMEM86A DHCR7 PLA2G4A FAM227A LSM3 APBA1 USP12 PRSS8 RAB3IL1 BCL9 DRG2 MALRD1 SNX18 SMU1 PIP4K2A CDIP1 AP2B1 PDZK1 QPCT TIMM22 SLITRK4 SEPHS1 TMEM167A CTTNBP2NL PHF5A EIF2B5 FAM50A CBX1 PAX2 DPP10 DNAJC3 SLC2A1 ORC3 GNS JMJD6 FAM199X C1orf50 SLC39A13 HECTD1 SEC61G RAB8A NRP1 MARK1 PRELID2 SYNE1 IRAK1 CREB3L1 AVPR1B PABPC1 PDE11A NDRG1 GNB2 TMEM38A TMEM205 SOX11 FMO1 SLC39A10 STARD5 NSF SFT2D1 RMDN1 ARVCF HECTD2 SNW1 RSL1D1 HPCA BOC RPL35A CDCP2 ACR FAIM DELE1 FARP1 FUCA1 KIF5A KLF10 CREB3L3 TEAD1 DCXR SRP68 ARL6IP5 SRGAP1 CCDC66 GNPNAT1 AIFM1 APOOL CUZD1 GCC2 ADK RICTOR HM13 KCNK10 SLC44A2 GPHA2 MAST2 PAFAH1B1 ID1 LLGL2 MATN1 PTTG1IP SLC39A1 GBA2 EIF4EBP1 PIERCE2 CSMD1 SEC24A RPL10A DST SF3B5 CAB39 CNPPD1 GALNT1 SLC22A3 PRICKLE1 HMGCS1 EMC8 CAMK4 SLC66A1 ANP32A B4GALT1 ANKRD28 SH3GL1 STAT5A NPC2 TUSC2 PBDC1 KLHL17 IPO13 DCK SDC1 F13A1 TPM1 MEA1 TMSB15B SYT2 SCN11A PPP5C RPS6 SLC9A2 PEX14 MINPP1 FOS LRBA GPRC5B ESRP1 ZFP36 RAC1 GSTA1 RPL9 GP2 NDUFA12 RHOA ANKHD1 LSM2 PLGRKT MAP2K1 REEP2 CDO1 BAG6 OSBPL11 RANBP1 LINS1 ATP2A3 NRXN2 PMM1 G6PD EFNA1 PAPSS1 TARS1 SEC14L1 NLE1 SLC7A6 ORMDL1 EPG5 SYT11 COMT ACTA2 CYP2A13 GSTT2 GPN1 SGSM3 FCHO1 NUCLEOLIN MGAT4A ITCH MCU SLC31A1 KCNMA1 JUNB ARL2BP PCMTD1 ADGRE2 CD63 SLC25A28 D2HGDH UBALD1 CNIH1 LSM5 AMOT MAPK1 RGS3 ZNF28 SEC16A GSTA2 NR2C1 CHODL GSN THEM6 UCHL1 ACBD3 MICU1 CRTC1 NT5C2 NR4A1 NASP SLC25A13 ITPKA PRKG1 TPMT CNN1 WEE1 TNFRSF11B CLHC1 GNA11 ATP6V0E1 ARHGAP22 ABCF1 HNRNPK KRAS POLR1C GNPTG UCK1 MTM1 ALCAM ACBD6 PSMC1 FLVCR1 AGAP3 SLC35B1 BAZ1B ANKS1B RPN1 RPS27A SMIM13 CNEP1R1 RPS6KA1 CNTNAP1 SLC7A11 DEGS1 SLC10A7 FAM91A1 ALAS1 MRAS COL14A1 JAG1 ALG6 FUT8 SCOC EZR MGRN1 SEPTIN12 TRPC3 ABCG1 SLC22A15 HELLS CD53 HRAS PIGH KLF5 CSNK1G1 LIMS1 CHST11 HNRNPR PAH RPL13 ABR MAGED2 ITSN1 CR1 PPARGC1A MYO5A HCRTR1 MS4A8 TCERG1 BCCIP SELENOV TP53 ADRA1B ALKBH7 PAICS PRXL2A SH3BGRL GCK AP1S1 NAV1 SRP54 VAMP1 RPL6 RAB6A MUSK ARAP1 SYNPR TUB SPTSSA DKC1 LSM7 ARFIP1 PDIA4 NPM1 MICOS10 TKT ABL1 SRRM4 EXT1 EXOC6 OSBPL3 ASMTL LRRC3 EMC7 NVL ITGA3 UBE2E1 DRAM1 CHSY1 H1-0 TBC1D15 MOB1A TOMM40 CAPZB CSNK2B COQ3 FKBP14 SLC35C1 MYL1 NACA ATRN CTBP2 DAPP1 KLHL24 E2F2 BACC1 ASF1A CALM1 BDH2 ETF1 LRRC1 SGPP1 MCF2 ADRA2C CYB5R1 POGZ EEF1A2 MRPS18A DUSP6 TNFAIP8 DCDC2 ZNF385A IP6K2 CRACR2A INPP4A FTH1 ATP2B1 CADPS SYT1 GPR50 SLC20A1 TEX264 CHD3 EIF3A TRAPPC5 TMEM181 EIF2AK3 ATP5MK GNG10 ERH SULT1A1 CDK16 PLA2G6 ISCU TM9SF2 LARGE1 ANKRD24 CAMK1 NCAPD2 SUMO2 PKD2 GPS1 LAMB1 ACP2 GTF2H3 ZNF441 LGMN ADCY4 PITPNM1 HSD11B1 CHRAC1 TNS1 ATP5MC1 EI24 ZNF365 LTC4S ADCY3 ACBD4 UBE2D2 ANK2 OBI1 SLC35F1 LLGL1 CLIP2 RIMBP2 ADAMTS9 EDIL3 MLLT3 POLR2L PKD1L1 TBC1D8B SQSTM1 APLP2 ZBTB17 CKS1B SAT1 POU4F1 PACRG MZB1 CACYBP BPI ASPSCR1 BTRC CR2 HMBS DNAJC16 ATP8A1 KREMEN1 CRYZ GNAI1 GAL3ST1 ANKIB1 CALU UBE2Q1 BSG WARS1 FAM110B TOMM20 WNT4 SH3RF2 C18orf32 NCKAP5 UBE2A MAML1 SLCO3A1 HSBP1 COL12A1 B4GALT3 AGAP1 CRISP2 ELAVL1 PRKACA EBNA1BP2 NOTCH1 NID2 AZIN1 PRG4 MARCHF2 ANK1 PDCD6 MAT1A FBL DNAL4 PPP2CA BRSK1 THOC7 RPA3 CDC6 FSCN1 ATOH1 LMBRD1 PACSIN1 SLCO4A1 TP53I11 PPP1CA ERICH3 PEAK1 NDUFS3 APMAP COL19A1 GSTO1 TMEM62 MPRIP SLC38A2 SEPTIN11 TTC39A MAGT1 TIMM10B BLVRA KLHL1 HUWE1 MAP7 HDHD5 SLC4A10 TSR2 ZNF706 OTOGL TRAPPC1 BLOC1S6 CHMP2A ADAM10 GRWD1 TP53INP1 FNBP1 MAPK10 KCND1 MXD1 POLD2 RPRM CELF3 KDELR1 AGMAT BPNT1 CD207 CACNG5 CD2AP FHL2 ITGA1 SVIP PRMT1 LMNA GLP1R WDR45 ARHGEF37 C4BPA MED11 DIP2A AMPD1 PRSS27 ATP1A1 EFNB1 GMPPA CIBAR1 POLR1F YRDC ECHDC2 MIA2 SMC1A SEC31A GATAD2A AAK1 COL6A5 CRELD1 STAC OBSCN SLCO1B1 EIF2S1 DAZAP1 SEC23A TFAP2A HMCN1 CCNK KHDRBS2 H3-3A JTB CHST1 TMEM258 RPS29 SLC30A1 ITGA11 RALGDS BLTP1 UBQLN1 SLC22A13 TMEM243 ICA1 SLC38A1 MATN2 STRN SULT1B1 NSDHL ATF3 HOXA1 ISY1 CHSY3 KLHDC8A ZNF502 STIM1 COL21A1 ARHGDIA RPL18 ADGRL1 EIF5A SLC6A12 HBB SLC7A5 ANXA11 TENT2 CERS4 ABCC1 PPARA DNAJC10 SND1 ZDHHC3 NHSL1 SYAP1 NDFIP1 SPC25 FLOT1 TMEM59 EIF3L RBPJ IRAK1BP1 B4GAT1 OXSR1 SMS TIMCC IGHMBP2 APRT CTSB COBL CYGB DAO EPB41L4A SORCS1 YWHAB ZNF345 RGS17 ACADL SGSM1 MYO1B BRI3 PDE1A PAFAH2 FLNA SAMD8 SNX13 SLC48A1 MAP3K10 AP2A1 HSPA5 MS4A18 FOXE3 NCKAP1 DNM1 CA14 MS4A15 FBLN1 HSPA1A EGR1 ATG4A CALB2 HS3ST3A1 FAT4 BROX MTA2 EIF4G1 FOXO1 PNO1 CIAO2A CEP89 BCL2 EIF2D GPR152 DNAJB1 PSD PTBP1 FKBP1B RPL34 GGT1 DDX24 LSM4 ZMPSTE24 OTUB1 TMEM134 WSCD1 PRKCD KIAA0513 COPS7A RHBDL1 ZNF532 COIL CDK1 OSBPL10 LAMP1 ACLY NDC80 AADAT PFKL FZD1 CA7 GNG12 WDR5 B3GAT1 SPTB CLVS1 SLC8A1 CDA EPS8 ASCC3 MVP PFDN6 ACAN CAV1 KAZN PTPRA UCKL1 SPCS2 ATRX DISP1 RAB1A GARIN6 RAB30 RGS6 CRYM LIN7A EIF3K NSMCE1 MIMS1 CISD1 NAPG STX10 AMDHD1 VAV1 HNF4A CCNA2 JAGN1 NKD2 GJC1 SPTLC1 CYP27B1 RCE1 WDR38 RTN1 HOMER1 BMP1 GORAB FTSJ1 RAP1GAP DERA DYRK2 DNMT3A SHROOM1 FOXF1 RPL3 CERS2 ASAH2 TFF2 HMBOX1 CHL1 FLRT1 RPL32 HES1 FSD1 PAWR GHITM CHKA STXBP1 PCTP TAOK1 CARS1 LRRC8A KRTCAP2 RIDA CYP26A1 CILP2 UCP1 KIAA0232 MICAL3 MCTP2 PHACTR1 PTGES2 CILK1 PRDM10 CD36 ODR4 A4GALT CEP97 RAB11FIP3 LUC7L MYL2 EIF2S2 GEM CCNDBP1 DAGLA NFS1 TMEM164 EXOSC4 SPCS3 USE1 ACTA1 HSP90AA1 ARHGAP15 TMA7 CCND1 PALM2AKAP2 TBX2 DSP GXYLT1 TLCD3B P4HB DENND4A CACNA1G VTI1A GINS1 TPTE CDC42 AGTR1 CTNNA1 MLF1 MET FGF12 FSTL4 AVIL ADGRB2 BRF1 NID1 CASK SLC22A2 TMEM200A CTTN MEIOB MTARC1 FAXDC2 ADGRL2 MEF2C DCHS1 HACD1 CDC50A RAB14 ENPP4 STAR CDNF MSANTD3-TMEFF1 SNAPC3 AFF2 POLR2H BCAP29 TRIM2 PITPNA BTBD10 BACH2 ATP6V1G1 HPRT1 B3GALT1 ANKRD50 KLKB1 DUOX1 PCNA SYS1 CGREF1 PTP4A1 SRPK1 CARM1 POGLUT2 SF3B6 FUT4 HMGB1 PPP6R1 HSPE1 A1CF RNF123 CSMD3 ST7 SELENOF GULP1 ARF1 ACSL1 ATP5PB TMEM115 DUSP1 NKAIN1 SET YIPF3 DES H2AJ CLSTN1 KLHL13 MGST1 PDE6D DGKD PLD1 GNG2 EMG1 CNOT2 ADD1 MSRB1 LRRC4C SLC35G1 COPS6 YPEL1 NMNAT1 F11 CAT RASGRP1 DACH1 WBP2NL SPARC SAP18 MDP1 SLIT1 CLIC2 LRP4 RPL37A HAT1 MERTK GABARAP SLC12A4 LRRN1 CSAD AK1 BDH1 NDUFB6 SLC60A1 TAGLN DMGDH ABCC11 POFUT2 FERMT1 GRM1 TGFB1 TJP1 MRTO4 C3orf70 PRKCA SEC61B CEL HOOK1 DCLK1 RIMS1 TRMT112 SPCS1 CYP2C8 AHCY EHD1 FGD1 CAPN2 PLEKHA4 PDAP1 KIF1A RLIM CYFIP1 CLDN1 METTL24 B3GNT2 CERCAM SHISAL1 GSTM3 ATP6V0A1 ODAD2 SEMA6A RPL24 CALHM2 CDK14 MGAT5 CCN2 AP1G1 CIRSR CLTA F11R CHIC1 DLGAP1 AGRN METTL8 DARS1 KCNIP2 LRATD1 ELOVL1 LRP2 SEC24B AKAP9 DNAH10 TRAF2 PM20D1 ATG10 CIAO1 NR2F1 MAPRE1 GUCY2D ANO3 SUMF1 PLCD4 GUCY1B1 DVL1 HSPE1-MOB4 CREBZF MLEC RRM1 TMEM18 CSTF1 AGO1 BANF1 BRIX1 PURA NENF TRIQK UGDH CBR4 PDZD4 BCL6 COA3 PLSCR1 MYO10 SLC43A1 MADD BAP1 TFF1 ADGRB3 PHLDA2 SALL1 AGFG1 SLK CALR XPR1 SELENON RBMS1 LARP4 ANK3 ELK1 CCDC138 AP1AR HDAC1 FRRS1 HK1 B3GALT2 LSM10 PRDX1 CLDN14 MYH13 ISOC1 SLC6A1 PPP2R5A ASIC3 ARPC2 RAB10 RALGPS1 EYA1 BLVRB ABHD8 LRRC74A PTGR1 DNAJA3 TOMM7 SSBP2 KIDINS220

Column: media-1.xlsx-ANISEED_ID_etc_Query-BLAST2
Caption: et al. 2014; Sakamoto et al. 2022; Sharma et al. 2019; Zeng et al. 2019b(**Supplemental Table 1**)
Genes (982): NRP1 ATP6V0C IP6K3 SCN7A L1CAM COL21A1 PMM2 CHMP3 FBXW11 CRELD2 CBLL2 PRDX2 NDUFB8 ANKRD44 CAMK1D EMC9 PCMTD2 DNAJC10 ICA1L TMEM38B MLF2 SRPRA TBC1D2 AZIN2 PLCL1 PURB SUCLA2 TUSC3 PRSS33 RMDN2 CELSR3 KDM5C GSTM4 FSCN2 MIA3 TECTA ZBTB44 WDHD1 RAI14 NLRC3 DNAJC6 GNG5 LRP6 PACS2 FHL3 SAT2 SLC8A2 NDUFAF5 PDCD6IP PITPNC1 PRAF2 MSRB2 SH3BGRL2 SYP TH MSI2 HOOK2 AMPD2 SELP BCAM PALM2AKAP2 B3GALT5 FAM50B KLHL20 STARD6 PFKM ALG8 FOXO3 GSTT1 SLC7A6 SMURF1 MAST3 ARAP2 HES4 ENPP5 PNPLA8 TGFB2 NKPD1 LMNB1 PHKG1 LARP6 NACA2 NCKAP5L SLC6A13 SLCO4A1 SEC16B EVA1C TUT4 GRHPR ATP5PO CNIH2 ELOVL2 IGSF21 HMGB3 ANP32B PDIA6 PRKG2 UBE2B IMP4 FLOT2 MCF2L LARGE1 NFYC CFAP36 NRXN3 FCHSD1 PACRGL SLC39A14 RASGRP2 ASIC3 CFP CTNNA2 BCL2L2 NOTCH2 B3GAT2 EGR2 MFHAS1 RAB6B GXYLT2 YWHAG MCUB HSP90AB1 FOS SLC31A2 SLCO4C1 ANKHD1-EIF4EBP3 HMGCS2 PIERCE1 ZNF536 SYT2 EYA2 DSCAML1 PITPNM2 CYP2R1 DNAJC7 GIT1 PKD2L1 FOSL1 STK10 NMT2 RCN1 PGP KLF11 DGKK GAD2 B4GALT2 CNN3 FOXI2 MAK UBQLN2 BRSK2 MTNR1A PHACTR2 TDRD1 SPARCL1 SYNCRIP NBEA ADRA1D USP17L5 DNAJB4 DACH2 CCND2 HMCN2 SMOC1 TMEM167B POC1A PLA2R1 VTI1B SLC38A9 TMEM86B HMGB2 PPP2CB FZD2 PABPC3 SCLT1 CNOT3 ZDHHC7 SEPTIN6 CDK15 QPCTL CISD2 SLC6A5 ARFIP2 STARD7 EFNB2 CCN1 PEF1 MALRD1 ACP6 RAC2 PDZRN3 SH3GL2 MCTS1 ADA2 GFAP COL18A1 MATN3 TPP2 CRISP3 NCKAP1L SLC43A2 RPS15A GAS2L1 RGS4 KCNIP3 PCLAF RAD54L LAMB2 MAP3K11 WARS2 FAM110C UBALD2 ACCSL UNC119 SMIM7 SLC3A2 UBE2E2 MAP2K2 STXBP2 CYP2J2 RYK ATP5MC2 TULP1 RHBDL2 AIFM2 MPP1 YEATS2 IDH2 UPF3B PLA2G4E EPB41L4B SOX12 SPINT3 MGAT4B ATP6V0A2 SELE KCTD20 TRIOBP JUND NDRG3 TP53I3 RHOU ATG3 LRRC3B RNF38 RSL1D1 AHRR SLC25A11 POGLUT3 TPBG RPS6KA4 TP53INP2 TLCD4 HBE1 CREB3L1 GNAQ PPP6R2 MTMR1 SEC14L2 AP2A2 CTNNB1 HSPA1B BPNT2 NKAIN2 CYP4F2 SBF1 ELOC SAMD10 CAPN8 SMC3 GNG12 SEC14L4 ABCF2 CACNA1H CHST8 CHMP2B PRSS8 POU4F2 VKORC1 SDC2 SLC38A3 KANK2 MSMO1 EP400 COQ10B SLC39A2 STAB1 GPRC5C NSMCE3 CIBAR2 MTA3 ADGRG2 ITSN1 STXBP5 NARS1 PLD2 WDR1 ADCY8 BPIFB4 CELF5 PPP2R5B PLPP2 NGLY1 SEC24C CALHM5 TBX3 DDX47 STARD3 SVIL SLC30A10 RAB11FIP4 RIMBP3 SLC35B2 CBX3 TIMM9 ARG1 RHOB GMPPA RAB2A COL6A6 AGFG2 HMCN1 SNRPE HSPG2 RNF11 MYO7A LLGL2 BET1L CAB39L IRAK3 MYL4 SORCS2 TMEM150A TBC1D16 WDR5B TMPRSS11D SPON1 NHERF1 PDE1B TBC1D17 NPM3 RTN3 CR2 SDCBP NR4A2 SEPHS2 FERMT2 PSMD6 SLC7A7 HSPA8 SYK ITGA11 SYT5 CDK3 KIF5B EPPK1 HOMER2 FILIP1 SRGAP2 GMPPB TFAP2B KDELR2 ACTB TOLLIP SEC31B MGST2 MARK2 TEAD3 PACSIN2 TPM3 UAP1L1 MIB1 LIN7B GSTA2 TGDS DYRK3 CHD4 HOXB1 UCHL3 PTPRM TNFRSF21 ACBD5 PAX5 XPO1 FTHL17 HCRTR2 TRPC4 CHST12 UCK2 SLC39A7 GALNT13 DCDC2B SLC12A5 PKD2 ADAM17 OSBPL11 RIT2 DLGAP4 TOMM40L EIF5A2 NPTN ABCC12 SLC4A4 VAMP2 DPY19L2 CERS5 B4GALT4 B3GNT6 MTCL1 FARP2 CIAO2B TOMM20L SGMS1 NPR1 HSBP1L1 RLBP1 UMOD SSBP3 ZNF280C SEPTIN3 ASAH2B ACADS RSPRY1 AP1S2 NT5C3B CHP1 DNMT3B MATN2 HSPE1-MOB4 ARHGAP32 EMP1 PDE6B RBM46 ITCH NR2F2 KLHDC8B PDZK1 MYO5B CLEC17A MAPK3 SNRPA WAS IMPG2 SLC24A3 TMEM98 RXFP2 COPB2 TINAG LRRN2 PTGES DISP2 MYL5 GTPBP1 ARF3 SELL MXD4 ZNF592 PUF60 RIMS2 CKS2 PCSK1 TRAPPC6A DAGLB PTBP2 POLR2C SLC36A2 GSTA3 CHIC2 SETSIP FKBP1C LRTOMT LRATD2 AHCYL1 RGS19 PSMC2 KIF1B CRTC2 CAV2 GSTO2 CELSR2 COBLL1 DHCR24 ABCG2 ZNF554 KCNK2 RPL7A DYNLL1 COL4A2 TMPRSS3 CSGALNACT1 GNRHR CDC50B SLITRK5 RSL24D1 TLL1 HIGD1A TRAF4 FNBP1L YWHAE CSNK1G2 SCGN SELENOW ITPKB SLC6A7 KREMEN2 FMO2 FUCA2 RAB7A CLDN18 DUOX2 HRH1 DBNL STAT5B SLCO1B3 SLC44A4 FLNB GSTT2B TM9SF3 ITGA6 COLGALT1 SCARB1 RNFT1 ANO4 ANK2 SNX33 F8 RRAS MYO1E ATOH7 SEC13 TRAPPC10 TRIM3 AGAP3 PPARD PRMT3 RAPGEF2 EXT2 CHMP4B PTPRE GAL3ST2 SPTBN1 OGDH LSM8 DCHS2 STIM2 EPS8L1 YPEL2 PDIA2 MICU2 ATP2C1 SYNE2 BNIP2 GJA3 CLTC GNG4 R3HCC1L ORMDL2 SLC35D1 ABCC3 WNT7A GDI1 PRELID3A PTGR2 SOX2 EPN2 PDIA4 TGM1 SPEG DEGS2 JAG2 PAPSS2 TNXB SPRR3 CA6 CSMD1 WSCD2 SFT2D2 TMEM59L PLA2G7 FUT5 GPC4 HS3ST6 FSD1L AMOTL1 PRKCB TPD52L1 PSD2 MARCHF5 SRPK2 POC1B RANBP2 SRM AFF3 REEP5 DUSP2 ST14 SLC25A18 FCHO2 PPP3R1 LIMS3 ABRACL SLC9A3 OTUB2 H1-10 BCR BPHL CYP26B1 RPA1 B3GALT2 ROR1 LUC7L2 TMEM230 RAB44 CDK5RAP2 SLIT3 ARIH1 RAB1B RGS7 NOP58 PTP4A3 GNB2 SNRPD1 CALR3 ADGRL2 REPS1 ACBD7 CYFIP2 ASIC5 RMI2 ACTR3 SHROOM2 RNASET2 NR2C2 DNAH6 SNRPB WDR5 DIP2B ISOC2 FGF13 SLC2A3 GNA14 DPM1 ADCY5 RAP1B HBG1 LRRC72 TP63 FBLN2 AP3B1 STK25 ENSA LARGE2 TRAPPC4 FMNL3 ARHGDIB MASP2 MST1R ORC1 PCBP1 SNED1 SMC1B FLVCR2 CLEC4F DDO SEMA6B ANXA4 DYNLT3 AFG2A KDM1B RAB9A GNAI2 LRP2 PHLDA3 FSTL5 H3C15 ITGA9 ATG4C CDH12 LSM6 GSTP1 SULT1A2 HSD11B1L RAB33A CLIC4 UPF1 HDAC2 PDE3A PRXL2B KLHL4 NDUFAF2 GABARAPL1 CHST11 NAV2 OSBPL5 EXOSC5 SYT4 SEC24B RAP1A RBKS FRRS1L RABAC1 CALM2 UHRF1 PRICKLE2 TANC1 LBR PXDN ELK3 SCRIB UPRT ALAS2 SLC60A2 FLRT2 MAPK8 GNB4 UBE2D4 VPS4A RAB3IP PPP2R5C EIF2AK4 CREB3L2 ISY1-RAB43 CDON ZFP36L1 ASF1B TSPAN11 DYNC1LI2 PPARGC1B HYDIN ATRNL1 SGPP2 EXOC6B HERC4 MIMS2 SLC35G3 ZNF385B EEF2K BCAP31 VAV2 SPPL2B CNTNAP2 AK5 PIK3IP1 ID2 MAT2A EIF4EBP3 FEM1B AQP1 GSN PIGK PRMT1 TJP2 AGO2 RALGPS2 ANXA13 MICALL1 ABCB11 GJC2 ST7L MAPK12 IP6K2 HK2 COL24A1 CA8 L2HGDH HSD17B6 LITAF PDIA3 SPTLC2 CLIP3 GOPC SLC22A4 SEL1L GAD1 PFKFB3 CARS2 TGFA KCND2 WNT5A FGD2 DENND4B MTARC2 DGUOK NCK1 SNRPD2 CTNND1 B3GNT4 CHST3 CCNE1 ADRB1 MANF CASKIN1 TNNC1 KLKB1 MOB1B ACTC1 DNM2 SEC23B TMPO SH3RF3 HSD17B8 TBC1D9 PLEKHA5 UGP2 DVL2 CYP2F1 HACD3 KLF6 RBMS2 TRIM55 SLC20A2 PREB NEURL1B RACGAP1 MGAT5B RAP1GAP2 PRKCSH SLC25A33 ATP6V0E2 GPN2 COL14A1 FAM227B GLRX2 UBE2Q2 UBB ANKK1 EIF3M ADD2 RBBP4 FOXI1 ALDH1L1 H6PD SARS2 TKTL1 IFI44L H2AX GTPBP4 DCXR TTC39B FBLL1 GATAD2B STX6 OSBPL6 BCL6B SLITRK1 TARS2 SUMO3 ECHS1 STRN3 PSMA2 APOB ZNF551 STAC2 CLSTN2 SNX14 ATP1A2 CSMD3 PRTFDC1 TSPAN18 UCP2 TPTE2 LONRF2 RAB8B EHD3 SULF1 DGKH ARCN1 DNAJC25 RGL1 PRSS22 HNF4G NT5DC2 MDGA1 SLC22A3 GCNT3 TIPE1 HPCAL1 CERS4 KHDRBS3 IGSF11 GATC NDFIP2 FTSJ3 ACSL5 EIF4G2 SLC22A15 PPP1CB TNS2 TMPRSS15 SLC35F6 CALM3 ATP2B2 TAGLN2 HNF1A CADPS2 TRUB1 PLSCR2 MYSM1 CCNL1 DUSP7 RFC4 KLHL26 PRKCE TAOK2 HES2 GLP2R CHKB TMBIM6 ARHGEF38 FOXF2 ESRP2 TSPAN33 CDK17 KLHL35 EIF3F ATP8A2 SALL3 EIF5 PIP4K2B RALA MTPN PPFIA1 ATP6V1G2 MAML3 LDLRAP1 PRKACB WDR45B RBM3 RPL3L PLSCR3 CLTB SLC38A7 THBS1 SMARCA1 GALR2 BANF2 LOC102724197 CLDN19 INPP4B HFM1 DHDH DCLK2 CREB3L4 DYNLT5 METAP2 SCIN ACVR2B ARHGAP24 CYB5R2 PRKAR2A WEE2 ADGRB3 BRF2 SLC35G2 TMEM200C RBPJL DHRS11 KCNT2 SULT1C2 SDR42E1 PGRMC1 FKBP2 PRPH E2F3 MEF2D SBSPON SPECC1L ZNF112 RPAP3 GRM4 LAMP2 HECW2 NMNAT2 MSN DPP6 SSTR2 EFNA4 SCN2A RPS17 ZNF70 SGSM2 MAPRE2

Column: media-1.xlsx-ANISEED_ID_etc_Query-BLAST3
Caption: et al. 2014; Sakamoto et al. 2022; Sharma et al. 2019; Zeng et al. 2019b(**Supplemental Table 1**)
Genes (769): UBE3A SLC35G6 HOXD1 CNR1 TXNDC5 STAB2 EXTL1 PICK1 AP3B2 RGPD1 SLC22A4 DUSP4 MTMR2 TMPRSS15 CSGALNACT2 UHRF2 TSPAN5 UBXN6 SPAG1 NARS2 GAS7 ATP2C2 MAPK9 TAGLN3 SNRPF RHOC MCAM ADAM21 GSTM5 SLC38A8 RABAC1 RHOV SIK3 HACD4 TP73 PPP2R5D POLE4 TNFRSF6B HBG2 PLCL2 RERE KLHL6 LDHD TNKS2 SPTBN2 MYL6B HPCAL4 ZAP70 MXRA5 SLC9A5 MOCOS TMPRSS6 COL4A2 TTPAL TRAF6 AIFM3 OPRM1 TGFBR2 SYT9 NEDD4L GAL3ST3 PDZD11 ORC4 THBS2 DNAJC25-GNG10 SSRP1 YWHAQ SLC7A8 SLC12A6 RASGRP3 ATP2B3 PDILT XXYLT1 SPON2 PPP3R2 MTCL3 TAGLN SNRPE RPF1 ADCY6 MOB2 CYP2U1 PRUNE2 PCSK2 TAOK3 TNFAIP6 SEC14L5 CELF6 GABARAPL2 ZNF846 MTTP LRRC3C GRM7 GRM3 AMPD3 SPTLC3 ACP3 RBM8A SH3GL3 TMEM150B GNAQ TRIM71 DCX CDH4 STARD3NL SNRPG UBQLN4 JDP2 TIPE3 TMPRSS4 IRAK4 PSMD7 PTH1R SAMD12 SEPTIN9 RASEF VSIG2 SLC25A37 SPON1 SYT5 TNS3 FUT7 CCNL2 TKTL2 TRMT9B SCARB2 TLCD4-RWDD3 DYNC1H1 REPS2 HIGD1C ATG4D PACSIN3 TMED8 PDE3B WDR5B XPO5 NGB PDIA6 VKORC1L1 KANK3 TANC2 TMEM44 QKI ANXA7 WDR59 RNF146 ZFP36L2 ANP32E RPS6KA5 CERS5 MAP3K9 TLL2 PPRC1 RGS9 SRF DNMBP SPOCK3 SRI DPY19L3 ZBTB8A FAT4 CISD3 SGMS2 HDAC3 SLC44A5 WIPI1 PTPN23 SEC24C EYA4 GMPPB EIF5AL1 EPN3 CSNK1G3 PPP4C SLC38A12 ABCC5 GPR84 SNRPN ABCG4 SLC6A9 RBBP7 NOX3 RAD54L2 NEUROD1 MRC2 TRPM6 REG3A DYNLT2B PLSCR5 VAV3 DNM3 ID3 TG FSCN3 ANKRD17 WASL SOX21 MFGE8 MCF2L2 COL4A6 GTPBP2 NRCAM MDGA2 SULT1A4 GAK PRKX UBE2E3 SEMA6D EHD4 ACSL6 SMARCA5 SLITRK3 ATP8B2 COLGALT2 ATP5MC3 DCDC2C SDR42E2 MTG2 TBC1D9B MATN4 MIB2 PDZRN4 GFOD1 B4GALT7 FMO4 FRMD7 RBM47 H1-6 KDELR3 TRIM63 KIF13B VCL COL6A2 ARHGDIG PRKACG PTPRS SLC36A3 PITPNM2 PRKCG SKIL PLA2G4F UBE2H STK39 UCKL1 SATL1 ANO5 TTC39C CANX PABPC4 SUCLG2 TK2 CACNA1I FCHSD2 CNIH3 STRAP TRIO EPB41L5 SEH1L NCAN PLEKHA7 SRCAP CSMD3 CA9 MYO7B STK3 ANK3 SMURF2 SEPTIN8 CHST8 RTN4 ZNF687 NHERF1 TFPI OSBPL9 PPP6R3 ABCF3 SULF2 MTNR1B SLC8A3 SLC25A22 UNC119B NR2F6 SLC7A9 KIF5C PRDX4 LARGE2 GNAI3 ETNK1 AGAP4 HOOK3 PTPRT TPM4 PPP2R5E MGAT4D STAC3 ACTR3B PDE4DIP MICALL2 PLCG1 XBP1 RNF157 AMOTL2 GPN3 PREX2 GDI2 HNRNPH2 WDR5 SKP1 DNMT3L ITGAX KLHL3 UCP3 LARGE1 SNRPD3 SPPL3 WNT5B SGTB SH3KBP1 LAMA2 THBS1 DIP2C TTN MSRB3 PSMC5 TPSAB1 IGDCC3 YWHAH FKBP3 NOS1AP SFT2D3 FERMT3 JUP STXBP3 COL6A3 NT5DC4 ZNF385D SEC24B ABCB4 H2AC20 MYO1F MAST4 PHGDH RBM3 PKD2L1 ACTR2 FILIP1L MGST3 GNAS SCIN KIF1C PURG SIM2 REEP6 FGD4 FOXO4 ARF4 NMNAT3 TRAPPC6B DYNLL2 LIMS4 HSD17B13 SLC39A6 ACTG1 ITGA7 SCN9A TNNC2 KCNU1 SRGAP3 FLNC ATP6V0A4 FEM1C RBMS3 MARCHF8 TMEFF1 DVL3 LARP7 CHST6 SP4 CERS6 UMODL1 ZNF280D TSPOAP1 CYP26C1 PA2G4 PCBP3 EMP2 MXI1 NBEAL1 TBC1D2B ROR2 GNB5 RAB33B ZBTB46 KCNK4 FOSL2 CMPK1 SVEP1 CRTC3 HPGDS ECI2 PDE6C IVD UMOD PNCK MICU3 EGR3 GTF2B WDR82 GNG7 VAMP3 GSTZ1 CREB3L3 SLC49A3 PTGS2 PTGR3 PAOX RXRA PAX8 ARIH2 GGT7 CDK18 ORMDL3 NHERF2 PPARG SMAP1 LUC7L3 MDGA1 SELP TRIP10 SRPK3 FOXL1 VAT1 PLPP3 PTBP3 MYO6 PKD1L2 OGDHL MCFD2 UBE2QL1 ZNF543 CASKIN2 TSPYL2 RNF44 PITPNM3 SDC4 SORCS3 YEATS4 DNAJB5 B3GAT3 TMEFF2 RHBDL3 B3GNT7 LMNB2 BCL2L2-PABPN1 SEC24D DUSP9 HES4 VIT RNFT2 STXBP5 GPT2 TGFB3 HSPA8 ARHGAP25 PRPF31 CLTCL1 CHRNA7 SNRPB2 TM7SF2 NPSR1 RNF6 NOTCH1 RSU1 TECTA MAPDA AFF4 SEL1L2 HOMER3 GPC5 DYNC2LI1 SLC24A4 SULT2B1 TUT7 CTNND2 HSD17B14 SNX19 CCNE2 PPFIA3 KLHL18 UXS1 VIM PAFAH1B1 KCNIP4 GNB4 EHHADH YPEL5 POGLUT1 CDK16 CHST9 PLEC NPY5R ENPP7 FZD7 TXNRD3 CNTNAP5 SLC4A8 OSBPL7 RCN3 TRPC5 NR4A3 FHL5 SLC22A5 CLDN19 MYL7 IP6K3 OSBPL8 TBX4 HARS1 HES6 TAF5L B4GALT4 RGS20 GAD2 FBXW7 GLIPR2 MEGF8 MARK3 IPMK CCN4 DISP3 SLCO2B1 CLDN7 ELK4 HMCN1 LAMP3 RALBP1 CYP4F3 RASGRF1 JAM3 TARS3 UBC PLAT KLHL5 SUMO4 TINAGL1 KLHL9 NACAD PFKFB4 RGS8 NKAIN3 SNRNP200 CHST13 AP1S3 NOTCH3 THSD1 TPD52L2 RFC5 SNU13 H3C13 GIT2 MACF1 RRAD STRN4 FOXI3 AP3D1 HMGB3 HNF1B AHCYL2 TYRO3 DENND4C SBF2 AP2S1 ARG2 PPP1CC SALL4 PKD2L2 UBE2K MAPRE3 LAMB4 SOX4 ASIC5 HMCN2 AGO3 DYRK4 RAB8B MOK PHKG2 PRKAR2B PRMT8 TSSK6 RAB2B PRICKLE3 INPP1 TM9SF4 SMC4 ALDH1L2 CHMP5 ARAP3 B4GALT3 DLGAP5 RAPGEF6 TSPAN9 SYPL2 CALM3 SLC43A3 CYB5R3 B3GNT5 RAN SLC35B3 SLC35D2 MID1 PRSS56 VPS4B MATN2 HCLS1 SLCO5A1 EXOSC6 GCAT UCP1 FKBP9 LRRN3 SLC22A16 PRDM1 KLF7 KCND3 KCNK5 SC5D PSMA7 TBC1D25 PXDNL RAB9B PSD3 WNT7B SYNE3 RAB6C GADL1 POU4F3 VIL1 WDR88 COL24A1 RALB KDM5D SLC2A5 TBC1D15 USP46 NDRG4 CALML4 SLC6A6 PHACTR4 MRM2 RGL3 SORBS1 CALML3 STXBP5L SIPA1L3 NPR2 CCND3 NCS1 PFKP HSPA9 VCP HK3 CBX5 VLDLR EFNA5 TFAP2E PRKCH HSP90B1 EFNB3 CAV3 SLITRK5 TULP3 ATP1A3 SYT7 SNRPA1 ITGAD SNX9 GNG8 ANKRD52 HTR1D KCP MAPK14 CYP2J2 UGP2 SSBP4 ELOVL4 CLIC5 PGRMC2 ADGRL3 DGKQ FGF14 VWA2 UBE2I SLC30A5 PDE1C TGM4 CAPN9 SLCO4C1 INF2 PPP1R37 PSMD10 SDCBP2 TDRD5 ADCY9 SH3BGRL3 CALHM6 ZAN B3GALT5 NTN4 FLRT3 RDX RNF103-CHMP3 RMDN3 AQP8 TMPRSS2 TPH2 FOXI2 MOB4 PTPRF PDIA4 DBI KIRREL3 SHROOM4 MATN3 PRSS48 UACA FTMT IDH3A GJD2 SLC38A4 SULT2A1 GRXCR1 HKDC1 PDCD4 RAC3 TEAD4 PLSCR3 MAPK7 EPS8L2 ZNF624 RAP1B MOB3B TMPRSS9 B3GNT4 SLC39A3 ZGRF1 RRAS2 ADD3 ITPKC DNAJC12 NAV3 PRELID3B UCHL5 RIMS3 SNX25 CHD5 CLSTN3 ADGRG4 STAT6 ZNF816 GCNT4 SLITRK6 SART3 CHMP3 UNC13A PCOLCE2 GALNT2 BPIFC ODC1
